Gene lists read by software from the paper's tables and supplementary files (Rummagene). Names were converted to human gene symbols, whatever the organism studied; row order is not kept.

Genes (151): ACBD3, AFG2B, AKAP10, AKAP13, ANP32B, APOLD1, ARB2A, ARID4A, ARL4A, ARL8B, ASPH, ATOSA, ATP5PO, B2M, BCL3, BLTP2, BORCS5, CD69, CD82, CDC42SE2, CFD, CHPT1, CLEC11A, CNOT4, CNOT6L, CRIP2, CXCR4, CYBA, CYBRD1, CYRIB, CYSTM1, CYTH1, DEK, DHX37, DIP2B, DOCK10, DOCK5, DYM, EEF2, EIF1, EIF2D, EIF3H, ELMO1, EMID1, ESYT2, EXD3, FBXW8, FEM1C, FLNA, FOS, FTH1, FXR1, GLA, GNAI2, GSDMD, GSTO1, H1-10, H2BC5, HGS, HIPK1, HNRNPA2B1, HNRNPDL, HNRNPF, HNRNPR, IER2, IFNGR1, IL2RG, KANSL1, KCNH4, KIF2A, KLF2, LEMD3, LRATD2, LRBA, LRRFIP1, LSM7, LTV1, MAPK1, MAPK8, MAT2B, MDM2, MED21, MLLT1, MPO, MRPS28, MSRB3, MTMR14, MTPN, MTSS1, MYC, NAXD, NDRG1, NOCT, NOTCH2, NR4A3, NRIP1, NSMCE2, OAZ1, PAICS, PCF11, PFKFB3, PHACTR4, PHIP, PIK3R1, PISD, PLXNB2, POLDIP3, PPM1A, PSMB7, PTPN6, PYCR2, RANBP2, REX1BD, RLF, RNF139, SCFD1, SEPTIN11, SEPTIN6, SF3B6, SLC38A2, SNRK, SPAG9, SPCS1, SQLE, SRGN, STAG1, TAF10, TCN1, TEC, TEX10, TMEM65, TMTC2, TNFAIP3, TOX, TRA2B, TRAPPC10, TRH, TRIB1, TUBB, UBP1, WASHC5, WDR4, WWP1, YEATS2, ZDHHC7, ZFP36, ZHX2, ZNF211, ZNF572, ZNF804A, ZSCAN31
Column: 41375_2018_33_MOESM9_ESM.xlsx-Foglio1-Unnamed_6
Caption: Supplementary Table S4A: 8q24 chimeras identified by ChimeraScan in AML-amp cases

Genes (423): ABCA13, ABCD4, ACAD10, ACADSB, ACP2, ACRBP, AFMID, AGRN, AKAP12, AKAP13, AKAP9, AKNA, ALS2, ANKS3, ANO6, APBA3, ARAP3, ARFGEF3, ARVCF, ASXL1, ASXL2, ATAD2B, ATAD5, ATG2A, ATG2B, ATP6V0E2, ATRIP, ATXN1, ATXN7L1, AXIN1, B3GNT5, BCORL1, BDP1, BLM, BLTP3B, BRD4, BTBD9, BTN3A3, C19orf81, C1R, C2orf42, CAAP1, CABIN1, CAMKMT, CAMP, CAPN7, CARD9, CASP10, CBFA2T3, CCDC18, CCDC47, CCT5, CD164, CD300LF, CD81, CDC16, CDC7, CDKL1, CDYL2, CEACAM1, CEP131, CEP295, CEP68, CHD3, CHD7, CHN1, CIITA, CLEC17A, CLEC2D, CLPTM1, CNOT6L, COL18A1, CPEB2, CPSF1, CREB5, CUX1, DAPK2, DBT, DCAF1, DDX23, DENND1B, DENND6A, DEPDC1B, DHRS1, DHX29, DIDO1, DIP2B, DMXL1, DNAAF4, DNAJC17, DNMT3A, DOCK10, DOCK4, DST, DSTN, DSTYK, E2F5, EDEM1, EHBP1, EIF2AK2, EIF3B, EIF4G2, ELF1, ELOVL2, ELP1, EMC10, ENOSF1, EPB42, EPS15L1, ERCC6L2, ERGIC3, ERMARD, ETS2, EXT1, EXTL3, FAM117B, FAM120B, FANCE, FCHO2, FCSK, FHOD1, FICD, FLT3, FLYWCH1, FNBP4, FNDC3A, FNIP1, FRMD8, FRY, FYB1, GALNT12, GANAB, GATM, GJB6, GLIPR1, GOLPH3, GPAA1, GPATCH11, GPD1L, GPNMB, GPS1, H1-4, HACL1, HAUS2, HAUS3, HECTD4, HELQ, HEPACAM2, HS3ST3B1, HSPA14, HSPG2, HUWE1, ICAM4, ID3, IDH2, IDNK, IER3IP1, IER5L, IFI44L, INTS6, ITM2B, ITSN2, JAK3, KANSL1L, KCNN4, KDELR1, KDM5B, KEL, KIAA0232, KIF13A, KIF18A, KIF20A, KMT2C, KMT2D, KRT20, LAMB1, LAMC1, LAPTM5, LDAH, LIAS, LIG1, LMNTD2, LPP, LRBA, LRIG1, LRP1, MAGI2, MAP3K4, MAP3K5, MAPK15, MBD1, MBD4, MCM4, MCM9, MDN1, MEGF8, MICAL1, MIEN1, MRPL18, MRPL39, MS4A7, MTF1, MTG2, MTMR9, MTPAP, MVB12B, MVD, MYBBP1A, MYD88, MYH7, NACC1, NANP, NAT14, NBAS, NCAPG2, NDUFA7, NDUFA9, NDUFB1, NEDD1, NEURL4, NFATC3, NFKB2, NFS1, NHERF2, NLRP6, NME7, NPAT, NPHP4, NRP1, NUBPL, NUDT17, NUP160, NUP214, NUP98, OAS3, OBI1, OSBPL9, OTUD1, PAFAH2, PAXIP1, PCDH10, PCDHGB3, PCED1B, PCGF1, PDCD4, PDE12, PDE6A, PEDS1, PEX6, PFKFB4, PFKP, PGK1, PHF20, PIBF1, PIK3C2B, PIK3R4, PITRM1, PJA2, PLCD3, PLEKHA1, PLEKHA5, PLEKHM2, PLIN2, PLOD3, PML, PNN, POLR3E, PPCDC, PREB, PROB1, PTPRS, PUM3, PYCR1, PYROXD1, QSOX1, RAB44, RAPGEF2, RASAL2, RASSF2, RBBP6, RFX2, RHOBTB3, RHOG, RHOU, RIT1, RMND5A, RNF213, ROCK2, RPN2, RREB1, RRS1, SAC3D1, SAFB2, SAMD1, SCUBE1, SEC16A, SENP3, SH2B1, SH2B3, SHANK3, SIDT2, SIGLEC10, SIGLEC15, SIN3A, SIRPB2, SLAIN2, SLC10A3, SLC16A5, SLC19A1, SLC25A26, SLC4A1, SLC7A1, SLX4IP, SMARCD2, SNX13, SP110, SRA1, SRCAP, SRFBP1, SRGAP2, SRPRB, SRRT, SSBP1, SSRP1, ST6GAL1, STAB1, STEAP3, STIM1, STK10, STRBP, STRN4, STX11, SYNE1, TADA3, TAF3, TANK, TASOR, TASOR2, TATDN2, TBC1D8, TBC1D9B, TBL3, TBXAS1, TCOF1, TCP11L2, TEAD4, TET2, TFEB, TIMELESS, TLR4, TMED9, TMEM161A, TMEM86B, TMTC2, TNFRSF10D, TNNT3, TONSL, TOP2B, TOR2A, TP53, TP53I3, TRABD, TRANK1, TRAPPC12, TRIB3, TRIM24, TRMT2B, TSR1, TTC21B, TTC27, TTN, TUBGCP2, TXNDC2, UBASH3B, UBE4B, UBL7, UBOX5, USP1, USP25, USP43, USP45, USP9X, VAPB, VPS11, VPS13A, VPS54, WDFY4, WDR35, WT1, XPC, XPNPEP3, XPO5, YDJC, YEATS2, YTHDF1, ZBTB1, ZBTB38, ZC3H13, ZDHHC16, ZFAT, ZFP90, ZFP91, ZFYVE26, ZMYM1, ZMYM2, ZNF14, ZNF165, ZNF253, ZNF341, ZNF383, ZNF398, ZNF511, ZNF567, ZNF627, ZNF689, ZNF768, ZNF784, ZNF789, ZNF862, ZNF878, ZSCAN9, ZSWIM8, ZWILCH
Column: 41375_2018_33_MOESM11_ESM.xlsx-Foglio1-Unnamed_4
Caption: Supplementary Table S6A: Mutations found in AML-amp cases

Genes (447): ABCA13, ABCA9, ABCC6, ACHE, ACKR1, ACSL6, ADAMTS3, ADCY6, ADD2, ADGRB1, ADGRG1, ADGRG2, ADRB1, AHSP, ALAS2, AMPH, AMZ1, ANGPT2, ANK1, ANKRD18A, ANXA3, AOC1, AQP1, AREG, ARG1, ARHGAP22, ARHGEF26, ARHGEF38, ARRDC5, ART4, ATP1B2, ATP8B1, B3GALT2, BEAN1, BEND6, BEX1, BHLHE40, BLNK, BPGM, BPI, BTBD18, C1QL3, C1orf116, C3orf49, CA1, CA2, CABYR, CACNB1, CACNB2, CALCRL, CAMP, CARMIL1, CC2D2A, CCDC170, CCDC200, CCL3, CCR2, CCR5, CD109, CD180, CD276, CDH1, CDH26, CDHR5, CDRT4, CEACAM6, CEACAM8, CEBPA, CEP295NL, CHI3L1, CHIC1, CHIT1, CHRNG, CHST15, CIBAR1, CKMT2, CLC, CLDN20, CLEC11A, CLEC2D, CLEC5A, CLIP4, COL4A4, COL9A2, COX7A1, CPNE8, CRACR2B, CRB2, CRYBG3, CSRNP1, CTHRC1, CTSE, CTSF, CTTNBP2NL, CX3CR1, CXCL1, CXCL8, CYP2B6, CYP3A5, DACH1, DCDC2B, DDR1, DEFA3, DEFA4, DIO1, DKK2, DMTN, DNAH3, DOCK1, DOCK3, DOCK6, DPYSL2, DSC2, DUOX2, ECM2, EHD2, EIF5A2, ELANE, EPB42, EPS8L2, ERFE, ERVH48-1, ERVW-1, ESR1, ESRP2, EYS, FAM124A, FAM171A1, FAM186A, FAM186B, FAM47E, FCRL3, FHDC1, FLVCR2, FN1, FNDC9, FRMD5, GARIN1A, GATA1, GATM, GIMAP4, GIMAP7, GIMAP8, GK3, GLDC, GNAT2, GNG3, GP6, GPBAR1, GPC1, GPER1, GPR171, GPR37L1, GPR82, GPR84, GSDME, GTSF1, GYPA, GYPB, H1-10, H1-2, H1-3, H1-4, H1-5, H2AC12, H2AC16, H2AC20, H2AC8, H3C1, H3C4, HBA1, HBA2, HBB, HBD, HBG1, HBG2, HBM, HBQ1, HCAR3, HDC, HEPACAM2, HES6, HMBS, HOXA10, HOXA2, HOXA5, HOXA9, HOXB3, IER5, IGIP, IGSF9B, IHO1, IL12RB2, IL15, IL2RA, IL40, IL5RA, INSL6, INSYN2B, ITIH2, JAKMIP2, JCAD, KCNC3, KCNE5, KCNH2, KCNH3, KCNJ1, KCNJ12, KCNJ13, KCNK12, KEL, KIF26A, KIF6, KLC3, KLF1, KLHDC8A, KLHL29, KRT1, LAMA3, LAMB2, LCN2, LCT, LDLRAD3, LILRA1, LILRB1, LILRB4, LIN7A, LPAR1, LRP2BP, LRP3, LRRC19, LRRTM2, LTF, LTK, LYG2, MAEL, MAP1B, MAPT, MARCHF1, ME1, MEIS1, MEX3A, MKRN2OS, MLANA, MMP19, MMP8, MMP9, MPO, MPP3, MS4A1, MS4A14, MS4A2, MS4A4A, MS4A7, MSR1, MTMR11, MTSS1, MUC5B, MUC6, MYL11, MYL4, MYO1B, MYO7B, MYOF, MYRF, NAALADL1, NAV1, NCAM1, NCS1, NFKBIE, NIPAL4, NLRP2, NPW, NR4A3, NRG4, NSMCE2, NUTM2G, OGN, OLFML2A, OLIG2, OMG, OSBP2, OSM, PAQR8, PAQR9, PDE6A, PDE6C, PDGFD, PDZD2, PDZD7, PDZK1IP1, PEX5L, PGLYRP1, PHKA1, PIEZO2, PIM3, PKD2L2, PKLR, PLA2G4C, PLAU, PLCH1, POU2F2, POU5F2, PPP1R15A, PPP1R3G, PRDX2, PRICKLE1, PRR15, PRRT4, PTGER4, PTPN14, RAB26, RAB33A, RAC3, RAMP1, RAP1GAP, RAPH1, RAPSN, RBPMS, RDH5, RETN, RFTN2, RGCC, RGS17, RGS6, RHAG, RHCE, RND1, RSKR, RUNDC3A, RXFP1, S100B, S100P, SARM1, SASH1, SCIMP, SCN9A, SCRG1, SCUBE3, SEC14L4, SELENBP1, SERPINB10, SERPIND1, SERPINI2, SETBP1, SEZ6, SH3PXD2B, SHROOM4, SIGLEC11, SIRPD, SLC10A1, SLC16A13, SLC16A4, SLC25A39, SLC2A1, SLC35G2, SLC3A1, SLC46A2, SLC4A1, SLC6A8, SLC7A10, SLC8A1, SLFNL1, SLPI, SMAD7, SMIM1, SNCA, SNRPN, SNX15, SPATA1, SPATA21, SPATA31G1, SPDYE1, SPDYE2, SPDYE21, SPDYE5, SPON1, SPRY1, SPTA1, SPTB, SQLE, SRGAP1, SYCP3, SYT15, TAC4, TAL1, TAS2R19, TAS2R20, TAS2R31, TCF4, TCL1A, TCN1, TENT5C, TESC, TEX38, TIAM1, TIPARP, TLCD4, TLR5, TLR7, TLR8, TMCC2, TMEM150B, TMEM163, TMEM221, TMEM266, TMEM273, TMT1B, TNFSF4, TPBG, TPSAB1, TPSB2, TPSD1, TRH, TRIM10, TRIM17, TRPM4, TRPV1, TSHR, TSPO2, TSSK3, TTC36, TTYH1, TUBA8, UST, VNN1, VSTM1, WASHC5, WBP2NL, WDR86, WNT2B, WNT8B, XK, ZC3H12B, ZFP3, ZNF154, ZNF233, ZNF254, ZNF385C, ZNF521, ZNF572, ZNF594, ZNF595, ZNF626, ZNF730, ZNF780A, ZNF780B
Column: 41375_2018_33_MOESM10_ESM.xlsx-Foglio1-Supplementary_Table_S5A_Differentially_expressed_genes_in_AML-amp_vs_AML-NK_cases
Caption: Supplementary Table S5A: Differentially expressed genes in AML-amp vs AML-NK cases

Paper: PMC6170393
